Source: Rummagene, which extracts columns of genes from supplementary tables. Genes are given as human symbols even where the study used another organism, and not in the table's order.

Genes (6): MYC, METTL3, METTL14, YTHDF1, FTO, ALKBH5
Column: mmc1.docx-1-Gene

Paper: PMC12681820
